Paper: PMC7441340
Source: Rummagene, which extracts columns of genes from supplementary tables. Genes are given as human symbols even where the study used another organism, and not in the table's order.

Column: iovs-61-10-9.nxml--Gene
Caption: genes, we identified the top three genes: CYCS, PPP4R2, and VHL (Supplementary Fig. S2B, **Table**)  Top Five Genes Based on Core Degree and Sum Combined Score in PPI NetworkCYCSPPP4R2VHLCAND1TCF12
Genes (5): VHL, CAND1, PPP4R2, CYCS, TCF12
